Paper: PMC3573063
Source: Rummagene, which extracts columns of genes from supplementary tables. Genes are given as human symbols even where the study used another organism, and not in the table's order.

Column: ol-05-02-0588.nxml--Upregulated_genes
Caption: the 50 genes most strongly affected by lenalidomide treatment were selected, as shown in **Table I**  Top 50 genes displaying >1.5-fold changes in expression following lenalidomide treatmentGene nameZNF121NMIOR5T1ALOX15KCNA4ARR3OR11A1HFM1NKX2-1LOXL1WDR21CPENKCCDC121NOS2ALONRF3SS18AIM1LEFCBP1KLC3CSAG3BNUCKS1MORF4L1LY6G5CESRRGLYPD4LRRN3KIF5AFBXO47PRDM13SYT15UPK3BCPMBZW1ASB4MESTLGR6GEMMICALL2PCDHGA1PCLOSYPL2NR1I2EPHA10DGKBGRHL1SLC6A5MCM9RGNCDC25BSTATH
Genes (44): AGER, ARL16, BID, BLZF1, BPNT1, CCBE1, CDH24, CDKN2A, CREB1, DCDC1, DDX51, DMC1, DUSP19, EXO5, FKBP14, FOS, FUT6, GINS4, GNB4, GRIPAP1, HMGN5, IL17RD, LMOD3, LRRFIP1, MAGT1, MTSS2, MYO3B, NLRP8, PDP2, PHAX, QRFPR, RBBP9, SHROOM4, SNN, TDP1, TRIM13, USP49, XCL1, XRCC2, ZMAT3, ZNF14, ZNF483, ZNF549, ZNF69

Column: ol-05-02-0588.nxml--Unnamed_2
Genes (50): ALOX15, ARR3, ASB4, BZW1, CCDC121, CDC25B, CPM, CRYBG2, CSAG2, DCAF4L2, DGKB, EPHA10, ESRRG, FBXO47, GEM, GRHL1, HFM1, KCNA4, KIF5A, KLC3, LGR6, LONRF3, LOXL1, LRRN3, LY6G5C, LYPD4, MCM9, MEST, MICALL2, MORF4L1, NECAB1, NKX2-1, NMI, NOS2, NR1I2, NUCKS1, OR11A1, OR5T1, PCDHGA1, PCLO, PENK, PRDM13, RGN, SLC6A5, SS18, STATH, SYPL2, SYT15, UPK3B, ZNF121
